Paper: PMC9706707 (part 3 of 20)
Source: Rummagene, which extracts columns of genes from supplementary tables. Genes are given as human symbols even where the study used another organism, and not in the table's order.

Column: mmc8.xlsx-Human_specific-Unnamed_10
Genes (768): EARS2 GPR26 CA9 WNT3 OIP5 NEURL1 JAM3 TFDP2 SLC41A3 RBPMS ALS2CL WNT5B MRPL38 SCRN2 IQGAP2 KCTD7 SUPT4H1 SERPINB8 FIBIN ATP9A AOAH LRP3 GJB5 AMIGO3 HSCB NGFR NT5C3B ELFN2 IFT80 KLHL21 GPX7 AIF1L COQ2 SRD5A2 DNAJC18 PTPRD AS3MT AR PCDHAC2 POGLUT2 SPARCL1 TRPC1 PXYLP1 PLA2G4F SAV1 SRRM3 ESM1 PLXDC1 HDX ZPBP2 ASPHD2 NFIA RTN4IP1 SLC17A8 EPHX2 TSHR CLIC5 GRAMD1C MAGI3 MAP1LC3A RNF182 PLLP TXNDC17 MGAT3 CRABP1 CKLF EFHC1 PARD6A GABRR1 QPRT HOXB2 FAM169A NPTX1 AFAP1L1 NBEA PTP4A3 CA2 GOLGA3 NTAN1 SLC16A14 RAPGEF5 LYPD6B MAPKAPK3 CRLS1 ZNF511 MNS1 SPATA18 PLXNA2 PPP1R1A PAK1IP1 PCYOX1L SLC24A5 NPFFR1 CEP128 HAAO MYO19 MPZL1 CYP26A1 TACR1 KBTBD8 GALNT16 DUS4L GPR19 IDNK TRPV1 DDC ONECUT2 CDH23 B3GNT3 KHK BMPR1B TMEM63A SMPD3 PYROXD2 SPRED2 EHHADH TIPIN HAO2 CENATAC ANGPTL2 MAIP1 TTC9 DYNLT3 PINK1 SH3TC1 PLEKHG1 NCF1 SPEF2 UCP3 SPOUT1 MAPK10 SPRY3 GRHPR TUBGCP5 FBF1 BTG1 ENTPD6 TTC39A RSPO3 CSTF3 SATB2 MCHR1 ANTXR1 SCN3A POLR2I FPGS KATNAL2 ADAMTS15 TXNDC5 DFFB CEL DCX MST1R RBFOX2 RRH RASSF10 SMAD6 VSX1 STK39 ANKEF1 SCRN1 FZD7 ZNF385C EPHB6 ATP1A1 SPACA9 ILF3 MRPL12 CYP1A1 HEPACAM2 KCNE5 CREB3L3 PPP1R3A CNP FIGN LHFPL5 SPX GABPB2 PIP5K1B DTHD1 IGFBP5 DMAP1 FAAP24 RND1 TRIM29 NDST3 SFXN4 DYNLRB1 TWF2 TMTC1 FAM219A UTP25 CRYAB TSPAN2 NOXO1 MTARC2 GALNT12 SMARCA1 PRPF39 KCNJ5 ATOH8 CYP46A1 SSPN FGFR3 HYI RIPK2 SLC9A5 B4GALT6 MTG1 ACVR2B PPEF2 TENM1 CXCR5 CHD1L SEMA6A GNAS HEPACAM PTPRZ1 PLA2G12B ROBO2 ADAMTS17 COA7 CCDC122 VAT1 SFRP4 PIH1D2 PPP1R3D BEST3 COL8A1 COA4 EPHA1 USP44 TMEM185A ENPP3 RBMS3 CHGA EME1 RTN4R ARMH1 CCBE1 SIRT4 PCSK5 FBXL16 TSPAN10 SNCG TACSTD2 RGS9 KCTD19 MED31 DLX6 MPP3 POPDC1 NUFIP1 NDNF PHLDA1 IPPK KLHL41 GPR137C ENPP6 CHAF1B LPAR4 CHMP4C IGSF3 SGPP2 TRMT10C TAF13 SGTB TGFB3 PUS7 TPM1 UBIAD1 RFLNB NIPAL1 GPR153 SOCS3 IQSEC3 ALDH8A1 GRID1 DNAAF2 IL10RA PELI2 PPARA STK32B SV2B CRLF3 IKZF2 XRCC5 LYAR COLQ TC2N MTFR2 THRB PPP1R26 ARL10 ZNF711 CNMD CKMT2 CFAP126 GIPC3 SUPT7L AMER1 LAG3 TAS2R4 RXFP1 SV2A SH2D3C GGPS1 AEBP1 SMOC2 IRX6 CUBN GSTO2 FRK PLIN1 BICD1 RAB39A JAKMIP2 SERPINF2 MEIOC PTGR1 DGKH PLA2G4A ROCK1 NME4 PGAP6 STMN3 HRH2 ACBD7 RGS7 VASH2 VSIG4 SLC24A1 HENMT1 RNF32 ATP8A2 CHRNA2 NR5A1 FBXL2 CERS6 NCALD CNKSR2 PAPLN CAPRIN2 MCF2L GFRA2 PPP1R1C TBCD SSB PRRX1 LUZP1 EPB42 DRP2 LVRN PLA2R1 LPIN1 DRC11 TIMP3 POSTN ARL11 MME SLC27A6 MRAP2 SULT6B1 ASB16 GSTM3 CRNKL1 CRTAM TFAP2B SNX19 DPYS CLDN19 IRS1 PHYKPL NEFL ILDR2 TRMT9B ADAMTS19 CD109 CPXM2 PENK SYNDIG1 SEC14L5 SRPK1 SPR SLIT3 GOLGA7 RBBP5 RORB PSTPIP1 ISM1 INPP5K GIP RNF20 WBP4 SLC2A10 RIC3 FHIP1A STOX2 CPE DDR2 DLEC1 TFAP2E GPR171 UCHL1 LETM1 GRIN3A HKDC1 ACSS3 FBLN7 BMERB1 PTPRM CLMN TPGS2 WNT9A STAT4 CHRNA3 KY NYX ESF1 AVPR1A TTC4 ANKS6 BACE1 LRRN1 STC1 MRC2 SRI GDAP1 PIPOX CYP51A1 RPAIN HMGCR EIF2AK4 GLRA3 B4GALT2 RFC2 HECTD2 AATF FBXL4 PNO1 REEP1 MAP3K15 TXLNB B3GNT5 TAL1 CEMIP2 PALD1 PCDH12 ESR2 ARID4A PAPPA ARHGEF7 SPSB4 ATXN7 CAPN2 FADD SARDH B3GNT2 ARHGAP42 NPR3 FGFR1 HIF3A DUSP16 RIMS3 GDF11 ZC3H6 RARRES1 SRSF1 MATCAP1 B3GAT1 SSTR3 SIVA1 CYP39A1 UPB1 HTR7 MRM2 ADAM12 MAF TM4SF1 DLK2 PIK3C2B TPST1 GAS2L3 COQ4 BMAL2 SORCS3 LRRC10B GRK3 MAPK13 CCR9 GPAM CDKL5 MPZ ADGRB2 IGSF21 CSF3 PEX7 GCG KCNV2 ACAT1 IRS4 FMOD LRRC42 SLC6A1 CRB2 POLR3F ST8SIA2 SLC16A7 EGFLAM EVC EPHB2 SULF1 SLC35A3 ANKH GARNL3 ITGA7 FOS IRAK1BP1 WFDC1 SLC26A3 GTSF1 KLHL2 CHRNA1 NHERF4 C6 COL28A1 CABP4 LEPR SCIN ARK2C CAMK1G CYP26B1 SULF2 SLC67A1 NTNG1 GABRA5 SRPX CHST11 PLCH1 CRABP2 DENND6B CIB2 TAX1BP3 ATXN1 DYNC2I1 SENP2 PRKCD HK2 ENO2 SNTB2 ZFPM2 NKIRAS1 ULK2 TBC1D19 ACAD11 EPRS1 ADCYAP1R1 FMC1-LUC7L2 PODN TMOD2 LOXL4 MC1R FANCF DOC2B DKK3 PROM1 BNC2 IL6 PDGFC S100A4 KCNC4 SMPDL3A MYT1 SFXN5 MAPT CDH2 RTBDN PSMC1 CPLX1 KLHL3 B3GNT7 SAG PRDM16 HMCN1 SYNPO2 CARD9 FMN1 RGS13 CHD5 DCT ELF5 MEOX1 MTMR3 TBXA2R PHTF1 RAB34 OTUD7A VWA2 AMOTL1 AQP3 EPHA4 SMARCE1 RAB39B FBLN5 VOPP1 CNIH3 ADAMTS4 NTNG2 NTF3 USP20 FHL2 TDRKH MXD1 TBC1D8B ADSL ADGRL3 FSTL4 RHOF ADAMTS20 PTAR1 RBM45 AZI2 BNC1 JAKMIP1 DGKE NXPH3 POU4F3 EPHB1 IGSF9B SCN3B SMC4 EFNA2 ACSM5 STAT2 FOSB SPOCK1 RIBC2 LGALS2 ASTN2 CYBRD1 AJAP1 TTC7A CENPQ SLC9A2 PMEL GABRB3 ACSS2 CRYGS RHBDD1 NPHP1 MSI1 ZDHHC2 KREMEN1 IGF2BP3 GNAT3 GAS7 FHL5 SLC1A7 NUDT14 GALNT1 TPBG NTN4 NFIB SRPX2 DQX1 DDX47 SPSB3 OPRK1 DAPL1 EMX1 DLX5 KCNG3 MAP2K6 SCN2B SLC22A23 VANGL1 PAFAH2 SOX17 FADS6 KCNC1 FAH HBEGF FAR1 CCR6 ADAR RAB5IF MACIR SFT2D3 GOLM1 ZMAT3 TMEFF2 DND1 LRIF1 PM20D2 ARFGEF3 ZNF410 SMC3 MAN1C1 DNMBP B4GALNT3 SLC35A1 DNAAF10 CD14 DYRK3 MFSD12 ADAMTS1 MPPED2 INSRR CAMK4 LACTB2 GALNT7 UNC5C CHST9 PRDM5 FKBP6 SCG2 PTK2B HNF4G TPRG1L SLC71A1 SMC2 TMEM14A GPLD1 NADSYN1 TMEM116 CPXM1 FBXO41 TESMIN PGGHG ADAM22 CD93 CDKL2 MLXIPL PLA2G2E UGDH ITGB7 ACTN1 ROR2 MASP2 ACE2 OXNAD1 FAM199X SACK1F PTK7 ENTREP1 RNASEH2A MGAT2 PFKL CCPG1 DUSP1 YPEL4 TST LITAF DCAKD RIMKLB DRC3 CMTM7 CENPS C8B EOMES CASQ2 TXNDC9 PROM2 PAIP2 COPS4 STK26 RASSF6 ERBB3

Column: mmc8.xlsx-All_conserved-Unnamed_0
Genes (998): MSRB3 HSD17B7 TLL2 PHF12 RORB FKBP1B TCF21 FGF22 CACNG5 KY TMEM174 TELO2 MANEA LRWD1 INAVA LSMEM1 SMURF1 DAAM2 CLK2 MFAP5 CLASP1 PI15 GSAP SPATA17 CCDC172 PLOD2 WNT2 SLC35A1 PPFIA1 DOCK4 ARID3A MAEL AURKAIP1 LIPA TIAM2 HADHB CACNG3 CFAP144 XKR9 SETD6 HAPLN2 INHBC IL6 CHRND F11 ZNF385B GTF2H3 OTULINL ILDR2 CADM2 JMJD1C EAF2 MPC2 TRPM3 SNAPIN PLEKHA1 ARIH2 GUCY1A2 BAIAP2 WDR75 LDB3 GPR85 MECOM TMEM252 SLC7A2 PRSS35 CFAP45 CHEK2 COLEC12 SLC36A1 CFAP263 NR5A2 ZDHHC18 NOX4 ROBO2 PAX3 BORCS5 AGTR2 JAK1 ARID3C FBN1 PHF2 DAD1 RGS17 RHO CDH6 SFRP1 ADGRG2 COP1 NXPH3 CREG2 COL17A1 GPC5 SNRPC SOSTDC1 CNGB3 TLX1 SLC26A9 ANO1 ZBTB7A COQ9 SYBU SOX17 HDAC2 RUVBL1 GRID1 NDEL1 APOOL GRIK3 SEMA3A NEK3 ADGRA1 HSF2 CDH7 IGFALS QNG1 FBXL7 RBKS OR51E2 TUFT1 DRD2 CFAP77 TOX2 WNK1 ALKBH4 IYD SIM1 MARK2 EIF3F NOVA1 NCAM2 PLCH1 HOXC10 HSPB3 RUVBL2 PPP2R5A WT1 DDB1 NR1H4 GRM3 PPIL2 GRPR FIG4 GARS1 EIF3E WDFY3 PITX1 EMX2 SSTR5 COL1A2 DPEP1 NFIC MINAR2 FOXG1 GRIN2A HCRTR1 ILF2 RANBP9 SPATA4 GCM1 CENPW ARHGEF39 MYH15 SPHKAP GOLGB1 CPA6 RIPOR1 HOXA3 PPL LARGE2 RNF182 FPGT SRPK2 EGR4 ULK2 ENPEP FCRLB IGSF21 FAM3C EGFLAM ROR1 GPR12 GRHL1 SIRAL1 ALDH1A3 PRR16 TACR1 SRP72 GRM4 ACTN1 DYTN KDM4B ZC3H18 PTCHD1 PRPH2 PRPF38A HACD2 MED13L NUS1 TRHR DNAI1 METTL5 PCK1 MNT HMCN1 DLX1 CACNG7 SRRM3 NPFFR1 SLC34A2 VTI1B SALL1 HRH3 ALG6 BMPER MYOZ1 APOBEC4 NUP205 TIPRL DHX8 ONECUT1 GALNT18 SSB BARX2 FGG PCYOX1 PCDH10 GATA4 TMEM209 FASTKD3 DLK1 KCNK12 R3HDM4 MRPS31 LAMTOR2 DPP6 LYPD1 FABP6 PLAGL2 HIP1 RIPK4 PAPPA2 CLDN16 AGXT2 SEMA3F ITGB1 TMEM132A NAALADL2 CHRNA6 NPAS3 CANX PLCD4 PRDM14 THOC1 ARFGEF3 PRDM6 NDUFAB1 DAG1 KCNJ3 RBMS3 CCBE1 CBLN2 ST18 BPIFC LUM RTRAF PIWIL1 ABCG5 NYAP2 MC4R NEUROD6 PRKAG3 HTRA3 GABRA5 CASR CNTN4 TCF7L2 ATP2B1 INHA XPO4 SCGN TTC29 PHF24 CSMD1 PPP1R9A SS18 KCNJ6 COL9A1 HOXB6 ITGBL1 LRRTM3 MGLL TRH GLDN VSX1 NDUFB5 UQCR10 THRB ZNF207 CHORDC1 SP5 ARID4B BMPR1B LRRC10 NRXN1 CYP26B1 CLEC3A MAB21L3 EHF TRPC4 OLFM3 SLC18A3 NKX2-3 TCOF1 BSND SIX2 TMEFF2 GPC3 TFAP2A MRPL50 CAV3 KPNA3 AQP8 HUNK AP3M1 CA4 KCNIP1 IQCH EXOC5 GAD2 BMP5 PTPRU IRX3 NRXN3 ENO4 MRPS12 SLC25A48 MOB3A RWDD2A MRPL35 SPP1 MSX1 DMRT1 SIK3 TRPA1 ARHGAP21 SMOC2 FDXACB1 SLC4A9 KANSL1 GJB5 SLIT3 RTN4 IL1R2 FOXA2 NKX2-2 P2RX2 STMN2 WDR77 RAB6A SLCO1C1 TBC1D31 ZNF687 TMEM59L SYCP2L ZFHX4 MEIS2 MDFI TBX4 CD247 GDF5 TBX20 MTX2 ABCA12 LRRTM1 SCTR DCPH1 CPLX1 WNT6 ISLR TRPM8 CYP1A1 TRAPPC4 CRYL1 C1QL2 CDH11 SLC38A3 PKDCC TMCC3 LRP1B LMX1B TPH2 NAPA OAZ1 WDR70 CFAP221 CAPN6 PARD3 FSTL5 EN2 ZDHHC16 CEPT1 TMEM132E OTP ZMAT4 WNT7B TNFRSF19 SAMD4B FHOD3 ETNPPL CTPS1 STMN4 TBPL1 CLSTN2 PFKFB3 ALX3 PLPP5 KRR1 FAM13C CRHR2 CBLN4 NALCN ZPLD1 SMARCAD1 C6 EDN2 HOXC6 PDCL3 ZFPM2 CLDN14 RASSF9 TMEM98 NFKBIB RELA FGGY TYR CHRNA1 PFN4 MAP2K3 CCN2 EIF3H PAN2 ADRA1A SLC7A14 MANF ESM1 TRPC7 MDFIC2 NARS2 C1QL4 NEIL3 HERPUD2 OTX1 KIDINS220 FIBIN GRIA2 PAF1 NKX2-5 APBB1IP SLC25A26 CHGA RXRG ALPL IGSF11 KLHL4 TMEM100 TRMT5 COQ5 RD3L NGF EYA4 PPP6C C1QTNF7 ATP6V0D2 IRX6 PHC1 TKFC NPM3 GABRB3 ECEL1 EMX1 VSTM4 IRX5 HCCS CSF1R CFAP97 NR0B1 HS3ST5 DLX6 GRM7 RORC BANP TPST1 SLC6A5 GALNT16 PDE3B FAM81B OSR1 GLMN SACM1L IL21 RELL1 TRIM29 CHST9 GCM2 CHRDL2 ADGRB3 DYNC1I2 FOXJ1 CD164 SLC6A15 MRPL9 PTPRD DLX2 OPTC UBE4B UBE3D PPP1R3A SH2D5 VTA1 ATP9B CSMD3 KCNK2 TMEM114 SACK1F KIF7 EEF1A2 CHRNG KCNH4 GALR2 CYP26A1 ZDHHC20 SHF ING1 GSC PSMD4 FEV BRINP2 CXCL14 KCNG2 SYNDIG1 NR5A1 INHBA EIF3L HDDC2 COL1A1 FASTKD2 SIX1 HOXB13 TLN2 MYOZ2 DLX5 ELP3 RDH14 PITRM1 KLHL2 NUDCD1 TBX3 ATP5PF SYCE3 A4GNT PRMT8 SLC12A1 TEAD1 HAPSTR1 FABP1 DLX3 CALB2 PPP3CB DPH5 PPP1R27 STK32A METTL24 FGF5 IMMT TNS2 TMX3 ATG13 SAMD5 PRRC2B CDK12 PHF6 SLC16A3 PAH EIF4B SUV39H2 UPB1 SHISAL1 EPHA7 NKX1-2 LHX3 ZNF513 MT4 WDR72 DPF1 CRYZ DPT IFNE ROCK1 POPDC1 RAB3B XPO6 NXPH2 ZNF536 RGS7BP DCN ARHGAP24 BMP2 WDR11 SNTG1 GTF3C3 TYRP1 ACAA2 TMEM9B ARNT2 CFAP90 MSANTD2 TBX5 ANXA10 KDM5A FBXO5 SLITRK6 SOX9 PLD5 MSX2 CLDN2 RWDD4 KCNV1 CYP7A1 SFXN2 GLT8D1 PMP2 KBTBD12 PCDH18 SORCS1 F13B LGI3 FREM1 KCNS2 NFASC USH1G AVPR1B RFX6 SLC15A4 HSD17B4 ABCD3 PAK5 BAG1 C5orf22 GJB1 USO1 KERA CALCR CD34 RPRM TCF15 PRDX3 GPR158 HOXD10 NGEF RFX2 RB1CC1 SEPHS1 SLC6A7 EP300 TIMM22 AOX1 SVIL DIS3 ISL2 NCOA5 TIMMDC1 PENK ASF1A RGS7 HECTD2 NDUFA8 MYT1L SLC30A3 IMPG1 UBA5 ENPP7 IFT56 TMPRSS15 RBP2 KCTD16 ZMYND12 ARFGEF1 SVOP CLINT1 NPTX1 SLC34A1 MYPN TXLNG LHX9 MRAS DRAM2 NR4A3 CNNM1 UFL1 GATA5 CTXN2 HNF4G SLC9A2 DCDC2 DBX2 DMRT2 SLC35F1 HABP2 PRLH RBP4 KCNT2 HOXD8 KIF6 GABRP SPPL3 PARK7 GNG13 MUSK FOXA1 PHB1 SPART PDE4D SOCS3 RBP3 ACTC1 BTK CAMK1G MCHR1 LRRC2 GDF10 CPD PIGK GTPBP1 ABCG8 RCN2 PDZRN3 PTN ELAVL2 RIN2 TOX3 SPAG6 KIRREL3 RASSF10 ATG4C TRIM50 VEZT YIPF5 PLPPR4 PRKAR1A PCP4 DMC1 GPR20 COL12A1 GALNT13 STC1 HOXB5 LRRC3B RCAN2 TOMM70 SLC35D3 FMOD PROK1 PEX6 EVX1 NME7 GPR142 NIT2 MARVELD3 BARX1 SLC2A10 SRPX2 KLHL31 CHRDL1 TERF2 CDH18 OSTF1 PLCXD3 GABRA3 FLT1 CHST8 MIMS2 ANGEL2 DCAF13 PARVA SHOX2 ULK1 BZW2 TAC1 FBP2 TDRD5 CREBBP NEK1 UBLCP1 TMEM168 ONECUT2 LPO GJC2 RAD23A CSDC2 CARTPT INIP SLC26A3 CLDN19 CTDP1 PNO1 MEPCE LGALS8 IL1RAP BMP3 MRPS22 SPATA16 SPSB4 MYO9B PLPPR1 ADARB2 ALG5 SLC35F4 ADAMTSL1 SNX3 UPP2 EBF2 PREX2 ARHGEF28 CRYBA2 SRD5A2 CSNK1D OPRK1 BICC1 PLPP4 AFMID SLC49A3 MYDGF KCNV2 RECQL CAV1 EPRS1 DNAJC6 RBFOX1 IGF2BP1 NMBR ASB4 GLRB PHC2 SLC6A11 POMGNT1 PRELP GATAD2A RAP1GAP2 CBLN1 UCHL5 B3GNT7 GP2 MYF6 GABRA2 UTP25 SAP130 GREB1 ATOH7 UBE2K GRIK4 FIGN PACSIN2 JARID2 UQCC1 EBF3 PIRT MTMR7 FCHO1 NRARP LRFN5 SEMA3B ATP10B FLRT2 THNSL2 PPP1R10 VWC2L CALHM1 SH3PXD2B A1CF PDGFRL PLCG2 DIABLO SYT10 SLC25A28 SYTL5 RAD17 GHRHR SEPTIN10 BNC1 GAL MRS2 RWDD3 PRRX2 PIK3CD MYL4 GFRAL UBN1 WNT3A KCNQ2 PTCD2 STC2 LMCD1 PELI1 IGFBP2 CCR5 ARPC3 GAR1 EMILIN3 SACK1C ALDH1A2 GRID2 GLRA3 TNMD GSE1 SFRP4 CNOT2 ST8SIA2 FMO3 RSPO3 PDZRN4 AQP4 WDR89 SEMA3E RLIG1 RERG NFIB IL19 SEC14L1 HEY1 ASTN1 DENND5A ENTREP2 SIN3A CDH8 PTPRZ1 CALHM3 SCG2 PNRC1 SBNO2 GADD45G RNF19B CHL1 SLC30A2 SLC9A1 PGM3 CLVS2 DIP2B SEZ6 PCDH19 BMS1 INSC KITLG RGR TIA1 SYNPR N4BP3 TFAP2B GIP VPS36 AFF2 R3HDML MRPS10 VGLL3 LMX1A CA10 COL26A1 MIX23 SACK1B HEY2 GRIN2B IFITM5 KIAA1549L GRIA1 CACNG2 CHAT ABCC9 NPY1R UPK1B PHYHIPL LMNA MEOX2 VIT UTP23 CMKLR1 PTHLH C8B LMO1 NPY5R MRAP2 C18orf63 GABRG2 IQSEC3 ZFAT IARS2 CDC123 LSAMP RPIA

Column: mmc8.xlsx-All_conserved-Unnamed_1
Genes (997): MPI PGM5 CDH7 TAOK1 SSTR1 PRDM14 ITGA9 DCTN3 KLB FAM135B ERC2 MSTN SH2D4B SYTL5 SREBF2 LBX2 PPP1R1C MRPL35 AMDHD1 AAAS ABLIM2 GATA5 RC3H2 FOXG1 LRP1B SLC35F1 PLCZ1 XKR9 PAF1 CALHM3 GORASP2 DMRT1 RBBP8NL WNT3 UBOX5 DPYSL4 MEIOC MYDGF CDKL5 DYTN CAPN8 NSUN7 CDH20 LVRN POLR2C TMEFF2 GPR26 DLX6 SMARCAD1 IGFBP1 MEF2B NEK5 ADRA1B CIMIP1 FRMD5 SEMA6A TNNI1 ATP10B WDR31 CFAP65 CFAP221 CYP26C1 CRYAB UBASH3B LANCL2 PRDM6 USP14 COPS4 MCM4 SNCB ZDHHC22 WFIKKN2 TAF6 SFRP5 GJA10 TDO2 PDCL2 FAM81B MAB21L1 SEZ6L COMP NUMA1 KLHL20 KCNRG FAM163B CDH6 SRD5A2 RRH MMS19 PROX1 MALSU1 HAUS1 PEX5L CYB5D2 CPA1 LHX9 ABCA12 ATF2 EMX1 OPTC TTC21B POLR2E SNRNP40 WNT8A TRIM67 WBP2 FOXP1 A4GNT BARX2 CRELD2 BRINP3 ENO4 GPR39 KIFAP3 NRBP2 ATP6V0A4 WDR35 SH3RF2 CFAP70 CRYBB2 PEX5 PTGR3 CALHM1 TP53INP1 SEC22B SORCS1 PANK3 ELAVL2 SGTA RASSF10 PAK5 KPNA7 CDK5RAP3 DPP6 TMEM63A ST8SIA2 XKR7 CRABP1 VGLL2 PIANP PTN CADM2 CLEC16A NR2F1 CHRND EXD1 RAPGEF5 NFXL1 SHCBP1 THG1L FA2H EDN2 FOXA1 MARCHF4 NTF3 HPCA DLK1 RAD23A PLSCR5 STC1 GCM1 SLITRK3 MALT1 SPATA20 KLHL1 C1QTNF7 OSTN CHAF1A CHL1 ADGRD1 ABCG8 IL21 CNTN5 DPM2 CREBL2 GREB1L NIM1K RPRM PSMA3 ODF1 RBMS2 CIT FAM234A SS18 SLC26A4 KLHL10 PHACTR2 PIWIL1 SCGN PDAP1 GDF6 PIGK TCAIM GABRB3 GABRA1 CCDC85A GRPR MED24 DRC2 FGF16 PLEKHA5 PPA1 DLX2 CPNE3 CSMD3 IGSF11 GPX3 PLA2G12B CGA UBE2K CSK CORO2B NRAP PUSL1 TRIM41 IGFALS SLC13A3 TUBG1 TFAP2C CCNK MRAP2 SYCN INSC SLC15A5 IL22RA1 RASSF6 IGSF9B COL9A1 GDF2 GPR142 SPDYA MGA KCNH6 MAP1LC3A TRAPPC3L EGFLAM SLC12A1 SLC6A2 AGR2 FOXA2 TBX4 IFT88 GLRA3 MEOX1 NPTX2 TTC29 IMPG1 CLASP1 ZNF536 ECEL1 FIBCD1 CERS3 TBX5 MDFIC2 PSME4 WNT2 ISL1 CFAP77 SLC38A11 SUSD4 CDC20 OPRD1 KCTD19 SLC38A8 NXPH1 OLFM3 CNTN6 CEP162 SRMS ADCYAP1R1 POMT1 RERGL BBX NTNG1 OVOL2 FAM81A OIP5 BMP10 KERA LMX1A MCHR1 TRIM50 GABRA2 POU2F3 PTPRN GSG1 METTL24 ROBO2 TMEM39B CZIB TMEM63C MDH1B PUM3 HAND2 KCNA4 CFAP144 MINAR2 PSMD7 KIAA1549L NEUROD6 PPP1R8 FTCD DYNLL2 SPON1 NMUR2 SLC22A7 ADGRG7 GLRA2 CDH18 SPDEF NFASC C1QA CLVS1 PREP IQGAP3 SLITRK1 CASR GGA1 SSR3 GEM PLCD3 GLRB TRPC4 DCPS NKX2-5 SIM2 SLC5A7 STMN4 GJD2 P2RX2 CELF3 CACNG2 WNT11 UTP15 SPRING1 LRP2 CLDN19 CLDN14 SLC17A8 ADGRA1 TRIM55 C8B TEKT3 HOXC11 SPATA18 ELF5 NPSR1 GCLC TMEM41B SLC2A2 PPP2R2A TYRP1 CTNNA3 DMGDH RORB SLK IRX6 ATP12A NDUFA10 MMACHC TM4SF4 C1QB BORCS5 TYR PROK1 PCDH10 DMRT2 HACD3 RNF126 NCOA3 AVPR1A RERG LYN TRAF3 CPLX1 BICRAL NAPA MED12 CHAT SETD5 ZYX DLL4 FLT1 KIF13A DEK TACR1 HNF4G DES SLC18A3 CFAP90 LRRK2 FAM167A LMX1B CHRNA1 EPHX4 PAPPA2 CAPN13 HECTD2 PDC VIP VWA3A DNAI1 GRIK4 C1QTNF2 GALR2 TNMD GRIP1 ISL2 RIBC2 AGRP A1CF ARHGAP45 ZNHIT3 GTSF1 COPS5 NKX2-3 CCR10 APBB1IP CKAP2L SCN3B NEUROD4 TMEM114 BARHL1 SRBD1 NOS1AP CHODL SMARCC2 OTOP3 HECW1 CUBN UQCC6 GUCY1A2 GRIA4 GRIK2 TMEM209 VAMP4 MRPL3 ARHGAP5 DCDC2 ZPBP IFNE DMRTA2 NAA15 CDH4 STK32A ADCY8 EGR4 CFAP263 SRRM3 TLX1 ITM2B C1QL4 CA7 CNOT11 NALCN KCNG3 AVPR1B LRRC10 CCNA1 SPATA4 ARRDC4 PSMD3 RECK WDR12 MYMK CCDC60 GATA6 AMBRA1 PAX3 OPRK1 GLRX3 FKBP6 LRP4 RS1 GSS STOML2 CALB2 ADGRG2 NXPH2 GRM3 AP1M1 RACGAP1 IL19 ODF2 KCNJ3 PTPDC1 MDH1 DCUN1D4 CRP KCNS2 AHCYL1 FBLN1 TECTB SST TULP1 RCC1L MRPL22 GFPT2 KCNJ6 ELMOD1 PSMF1 HNF1B ADGRB2 PRCC SOST KCNQ2 MYH7B PPM1K NMBR FGG NDST3 NAV2 ODAD2 ACSM5 OTX1 DNAAF1 MRPL50 PLXNB1 PREX2 RD3 CCDC89 APAF1 TRHR STMN2 DUSP26 MEGF11 SRF NPY2R SLC1A2 SETDB2 MYF6 EGR3 SACK1B NDUFAB1 GALNT13 BCKDHB POLR2H CNDP1 HTR2B DSG2 AHI1 CALCR CPT1A MARK2 TAB1 LHX3 CHFR ATAD3A HABP2 TBX20 NKX1-2 TFAP2B PPL SLC29A1 SLC5A8 MYH15 ORC4 SNRNP35 RBM46 DENND2D KHDRBS3 IFT56 SERPIND1 DMRT3 RGR SOCS7 TCF15 BMPER SYCE3 NKX2-2 SATB2 PGAP1 PTH1R ANGPT2 NPY5R PPP1R12A VIT AK1 ZZEF1 PLEKHH1 ANGPTL1 FGF23 TNFRSF21 SYNPR GRIN2B RAB2A NOS3 CALR3 ASPN SLC6A5 KATNAL2 FEV KDF1 LRRTM3 GPR37 ADGRB3 RNF32 JADE2 ALX3 NGFR AHCTF1 ASAP3 PSMA4 KLF11 SLC13A1 ONECUT1 CCDC172 SLC39A12 PIH1D2 TMEM179 NCOA2 CPA6 MATN4 ARID3C PLCG2 ARHGAP17 WASL USH1G DCX LRRTM1 SLC7A14 FNBP1 PSMB3 YLPM1 SCTR EPHA7 RABEPK NRXN1 KSR2 FGF18 CDH10 SLC8A2 GPC3 CYP1A2 MYH11 LIN7C TUB NOA1 PFN4 AOX1 ASIC5 HOXC4 GRIN2A PSMC2 KATNB1 TERF2 EPYC ATOH7 COPS7A KIAA1191 PRPH2 FAM20B BTG4 GAD2 SRP68 AQP4 ARRDC1 DHRS9 MAS1 CARTPT ADRA1D CEP85L ECM2 PRR14L SYNE3 ZPLD1 PAX6 FAM13C SLC10A2 CHRNA4 IQCH PLCL2 KCNV2 RHBDF2 SYNDIG1 TPD52L1 RAB25 VSX1 ADRA1A CRYBA1 SLC6A7 WDR54 OSCP1 TRAPPC13 FEZ1 GLT8D1 SLC9A1 CMIP ANKFY1 MGAT5 B3GAT1 APOBEC4 GRIFIN CALHM5 ESYT2 ELOVL4 TCF7L2 SP5 GABRA5 GLP2R EVX1 SIK3 SOSTDC1 SVOPL EPCIP TRIM45 DUSP23 IPO9 NR0B1 SLC25A48 GABRA3 GALNS DRG2 SCEL EPHA8 TRPC7 METAP1 INHBC ENKUR SSTR5 MMP27 GRXCR2 GRXCR1 ATF4 TMCC3 ANGPTL7 RSU1 ZNF654 HGS CARS1 SPHKAP SIM1 ELOVL2 NLN OTOF ECT2 DEUP1 NTS SPAG6 KIF9 NOS1 DAB1 HOXD13 ATOH8 ATP8B2 ST18 MC4R DYNLRB2 GCG DRD3 HS3ST2 GIP SLC5A12 BCAN RB1CC1 TEKT2 SYT1 SMC1B STK40 LRRC18 PTHLH CRTAC1 PRR16 PHF13 SLC4A5 CNGB3 SLC34A2 SHISAL1 PMP2 LRRTM2 JAKMIP3 OTC STK31 PTPRQ PGAP2 TRPM8 TMPRSS15 SYNJ1 LRRC4C OR51E2 CER1 SLITRK6 BDNF GALNT7 TRAP1 PSMC5 CGRRF1 CPB2 NDUFS3 NXNL2 TPH2 VSTM2A FTSJ3 OTP CDC20B SPP2 PSMB1 SACK1C UBE2Q1 KCNT2 MEIS2 FUT9 ACTN2 ESYT3 RFX6 CLVS2 TGFBR3 KCNH5 DERL1 RAD52 SAXO1 WNT3A GABBR2 GPR15 SYNE2 FZD2 LIN28B AGXT2 ACVR1C KRT12 LCA5L SMCO3 INSYN2B SCN10A SSRP1 IGF2BP1 CHRM5 EPHA5 KLHL38 PRLH KIF18B PSMD12 CDK7 GIMD1 MMP28 ABRA SPATA17 RBFOX1 GIT2 MCM6 ARFGEF1 PCCA SOX10 DDX25 SMARCB1 LEPROTL1 SLC30A3 RYR2 ROCK1 PLPPR5 IFNK C9orf152 PPFIA2 KLHL31 FBXO15 GJA5 GLRA1 PTPRZ1 GDF5 AXIN1 SMTN UQCRC1 PEBP4 CPXM2 GRM4 THPO SERPINB5 SLC1A7 TMC3 C18orf63 VSTM2L TAC1 SLC44A2 MYOC UTS2B PCSK1 ANKEF1 SLC37A4 SLC6A11 KCNK3 KCNV1 MAEL CCKAR SLC35H1 FASTKD4 PKD2L1 PDK4 TPPP2 AMPH ACVR1B ZMAT4 NOL4 GABRG2 PDLIM3 TEKT5 PIRT ORAI1 GABRD SVOP SLC6A12 CHRNG TK1 EIF3F GJB5 SPG21 PSMB2 CLCA2 SYT10 PLCXD3 DYNC2LI1 B9D1 SNAPC3 PPIL6 PRPF4 PCSK7 CLDN18 LRTM2 KCTD16 UBL7 MEOX2 MYBL1 COL28A1 KCNJ13 ENPP7 MCRIP1 ALG2 ESPL1 WNT16 CACNG3 NPAS3 GCM2 LDB1 FER1L6 FSTL5 CACNG1 KL SYT17 DGKI CA10 IGSF21 SLC41A1 CORIN TFF2 C22orf23 CPLX4 DAO C1QC MED12L GRIN3B SEMA6C PDZRN4 CTXN2 INIP FSHR NETO1 TMEM174 TINAG LRRC73 SAR1B SNTG1 CDX4 SPATA16 NOP58 SALL1 MYT1L TRAPPC3 CCK ANO4 CAPN6 PHYHIPL DCT PDCL3 MRPS9 DNAJC5B MRPS30 RPS8 USH1C RGS4 ANGPTL3 ACVR2A OVOL1 KCNK16 CLRN3 RBP3 NFATC1 DTWD2 LPP ELFN2 CHRNB3 NRXN3 FHL5 SNCG SLC35F4 TAX1BP1 HSPB3 TRAF5 HM13

Column: mmc8.xlsx-All_conserved-Unnamed_2
Genes (999): GPNMB AMPD2 IYD LMX1B PCK2 FOXN1 HINT3 FITM2 COL1A1 TMPRSS7 NEK9 MAFG GALNT1 BHLHE40 THPO HYAL1 GJB5 ZBTB43 ELP4 ODAD2 FGG CDKAL1 XRN2 RPRM ADD3 RNF180 MYPN PLPPR3 ASB6 FBXO5 IGFBP1 KCNF1 RXRG COLEC12 LYPD1 CXCL14 ATP1B4 ELMOD3 HOXA3 NKAIN3 SAMD5 UGDH HOXD10 PDZRN4 GABRD VGLL3 SIRT3 HORMAD2 CHAT GSS IL6 SLC6A11 AASDH SLC4A10 MGST3 DMRT2 TMEM252 MKS1 VANGL2 RTCA FICD SPO11 UBTF EPHA7 PCP4 PEX7 SLC9B2 DNAL4 TMA16 ATG7 PCDH7 WSCD2 RFX2 DPH2 KIF6 SLC25A20 EPHA5 NCOA5 MINAR2 VEZT MATN3 NRG2 SMARCB1 GATA4 GLRA3 ADGRD1 SCN2B EDC3 SLC16A12 MMACHC ENTPD7 PINX1 ARV1 TBC1D19 CHRDL1 LRIG3 NR6A1 LURAP1L ADAMTS20 CFAP45 F2RL3 MRE11 P2RY6 KPNA1 MTFMT HRH2 DAO FADS6 CEP41 RORB ADGRL3 DNER KBTBD12 RMDN3 TMPRSS9 YARS1 MSH3 PVALB RBBP5 TTLL1 RAB33B IMMT ZNF346 GJA3 VWC2L PTN HOXB6 NHEJ1 CNN1 SLIT2 POU2F3 PIGF RASL12 RNF2 UNC5D HS3ST2 MTF1 PCSK1 KSR2 MRAP2 SLC28A3 CPSF4 TRPC7 HEY1 NCKIPSD MSH6 MCAT POMT1 TCF15 RAB3A WASF3 ZPBP UNC5C HCLS1 GJA4 TSEN2 PEX11G DCDC2 SLC35F1 FABP4 PAX3 NMUR2 PDE1A NPY1R PARD6A TRIM50 KCNT2 WNT2 GNAT3 ANKS3 RAD17 SLC25A22 MEX3B NSUN2 UBLCP1 DLX3 RBM19 GRM7 GNB3 NRSN1 HOXD3 IGF1 CYB5D2 TNS4 NEURL1B GJB1 GALNT13 FRS2 VPS11 NAGPA TRMT61A HERC4 TBC1D31 RSPO1 DHX40 IAH1 COG6 PHF24 KLHL27 RBP3 MUSK PHF6 NUDCD3 SIM1 TOE1 ZNF536 PECR CLDN18 SF3A1 TWNK GMPS CCDC181 PEX14 POU4F3 CENATAC RBM46 GSTCD AICDA IL18RAP EML1 EXD2 C8B TBCCD1 ABRA DES BAIAP2L1 HABP2 TOM1 AOX1 PRPF6 PARP1 RSPO2 GAD1 PDE1C TRIT1 NTF3 MFSD2B VPS39 STX6 SPATA6 BMP10 SLC66A3 AHCYL2 CENPL RBFOX1 CIAO1 PAH DHX35 SLC18A3 PCP4L1 PI15 GATB TBX3 DNMT1 XXYLT1 DNAJC5B PDSS1 TPPP2 ZNF143 TMEM33 WNT3A TRAPPC11 EYA1 ECEL1 ADAMTS14 UFSP2 ACADSB TRPV2 GGH GRIA1 ORC3 SLC34A2 CREB3L3 ZC4H2 SLC9D1 CCR5 ENPP4 CIPC MAD2L1 GPATCH1 CCDC28A WDR53 ZDHHC17 PTPA EVX1 F11 SFRP2 CARHSP1 L3MBTL3 GALE TRMT5 GABPA PDK2 GRIFIN NCAM2 MMP16 PTGR3 RALGPS2 FRA10AC1 GNG13 FAM221A TCAIM WIPI2 COG7 NDC80 PREP FAM167A IGFBP5 MARVELD2 RGS21 PDLIM3 AQP8 TMEM240 FOXA1 RANBP3L FGF16 KPNB1 DLK1 ELP6 NUP93 DPP6 CRYBA2 KRT20 ONECUT2 SCRN3 TFB1M NGF PPIL6 PAX9 MED31 RPAP3 CHRNA3 ANGEL1 ARX NRN1 STOX2 DYM SLC34A1 ZDHHC22 WRAP73 FMO3 PLCXD3 SYT6 CASP9 KIF2C ABCD3 TMPRSS15 SGK1 EFNA5 MPPED1 NHSL1 GNE TEAD4 MDFIC2 PUS7 ADAMTS19 PRDM10 KIAA0319L KCNE5 GDAP2 TNKS2 OR51E2 C2CD5 GRM1 PTPRN IFT81 UBTD1 HK1 EPCAM BRINP3 DSP AIRIM TMEM39A ZNF777 RXYLT1 CRYBB2 MBTD1 NDUFS1 DESI1 TMEM53 FAM163B IPO13 GRIN2A C2CD4C CSMD1 FOXA2 ZFAND1 SACK1B SYT17 DPH6 SLC13A2 TRAPPC3L PEX12 CPSF7 KDR SYT1 NPRL3 CCDC60 NWD2 IRX3 EDIL3 KCNV1 ARID3C WDR75 UBFD1 DYNC1LI1 GRIK2 STK32A LPCAT1 SORBS1 MTRF1 NR5A2 PHF21B ATP9A PRIM2 RPS6KB2 SMCO3 SLC17A8 RWDD2A EMC1 SLC7A14 PLCZ1 ENPP7 TSPAN1 TMEM161A SFRP1 NUMB DDAH1 BAIAP2L2 GRIK4 GABRG2 SNAP29 GRIA2 SLC13A1 NPAS3 CPLX4 SLC27A1 CAND2 CHRNA7 FAH GPR12 B3GAT1 LIN28B HYLS1 CTNNA1 FOXM1 RSPH1 MATN4 SLC30A2 GJA8 SMURF1 SCN2A CLN6 ADGRG7 TNR GATA5 DRC11 CLSTN2 ANKRD34B THNSL1 FIGN PDCL DIS3L2 NUP37 ALDH1A2 CDH8 CFAP418 TMTC4 LMO1 PIGH ACKR4 SLITRK3 TMEM26 CALHM1 LRTM2 ADPRS SORCS2 HTR2A IL12A CNTN5 GABRB3 ABCC9 OLFM3 CHEK2 GPATCH2 FANCI SLC6A7 UBE3D CSMD3 SLC27A6 P2RY14 CLDN16 TBC1D7 SSR3 ERLIN2 DLX1 PGD CNOT9 BMP7 FGF5 GPX8 SPP1 PRRX2 OTOP3 WDR37 TINAG NTS SIX2 DECR1 NUBPL METTL15 SLC39A13 LRP8 PARD6G HOXB9 SLC35B4 VMO1 SPSB4 PLEKHA7 PLCH1 KCNS2 SLC24A2 LONP1 ANGPTL4 HOXC4 CHRNA1 CFAP65 CAPN6 GTPBP8 TINAGL1 SLC25A14 CGNL1 C18orf63 TBL2 STX1A PNPT1 ASIC4 DRD5 SLC16A13 CPLANE2 HTRA3 INHA SYNDIG1 METTL5 RBBP8NL FLRT2 CEP43 KANSL2 TBX4 PPP2R5D SLC6A19 MED24 BPIFC RPTOR DTX2 NUP35 MCRIP1 LNX2 SLC39A12 AGT FGGY OXSM ATRNL1 HOXC9 PLA2G6 HEPACAM2 SLC6A13 GLDN TNNI1 ITGA8 SLC38A4 HOXD8 DIP2C GRID1 MRPS22 DIPK2A CEP128 MCTP2 TUBGCP3 GCM2 SMYD4 ALPL RYR2 NFIB KPNA3 PRDM6 CADM2 RACGAP1 CCDC174 VSX1 CNTN4 LRCH1 GEM ZFHX4 ANO3 NFIC NAB2 BROX CA7 DNASE1L3 RHAG MCUR1 CEP89 KCNJ6 PIK3C3 TMEM47 DNTT CLEC16A EXTL2 RASSF9 METTL13 NMNAT1 NUP153 HGS MAD2L2 CNR1 CFAP77 PSMG3 PDCL2 GUCY1A2 LSS DDX52 COL9A1 NOVA1 NEIL1 TEAD1 SEMA3D CABLES2 PXYLP1 PGM2L1 SFXN2 PRKAG3 HELQ CRMP1 COMMD9 EGR2 GLB1L FBP2 PICK1 PRUNE1 FAM234B CPXM2 R3HDML PREX2 NARF GLP2R HES5 C11orf52 MEOX2 EFTUD2 ISLR2 DBX2 LHFPL5 GRIN2B SCN10A NLN DRD2 DDX27 CASP7 TMEM17 GABRA2 RGS7BP GALNT14 SCNN1B GJC1 MRPL47 GSTZ1 KDELR2 MYLK2 TEF CRABP2 PITX1 MGME1 PTPRU ELMO3 CHAC2 XKR7 TNFRSF13C SLC31A2 SHOX2 GFRA1 KLHL1 CDON AHCYL1 SLC7A2 MRPS31 QPCT SERPINB5 STMN2 NPSR1 POLDIP2 BMP3 GALNT12 CCDC93 GPR158 HSD17B4 POC1B RARRES2 BNC1 DCAF15 MARS1 SLC23A2 ROS1 DPAGT1 DLD ADRA1D MYADML2 ALG11 NMBR MAMDC2 SLC5A8 RGR ISOC1 VSNL1 ATP9B SLC44A5 CD34 WDR48 EIF4ENIF1 LACTB2 APOBEC4 ENKUR HAND1 IGF2BP1 PDCD11 SCFD2 PIAS3 NKX2-3 SPATA17 RCOR1 TEKT3 CHL1 SNX14 SAP30BP FABP1 POLR1B UPP2 SLC38A3 IL19 PTCHD1 JAK1 GLRB TBX20 GPATCH8 COL1A2 ANKIB1 ERCC3 FADS1 ZUP1 GPHN RCC1 CASP3 ASCC2 NPY5R SLC30A3 ARL14EP HARBI1 KCNK16 BRF2 PRDM14 CCRL2 GPR85 FAM234A CTXN2 BBOX1 CUTC HIF1AN CACNA1D MSX2 ATP6V0D2 RNF6 PLIN2 NKX2-5 CAV3 PRR16 ATP6V0A2 STX12 PRPF3 FBXL5 PDHX SOSTDC1 PAPPA2 CCR6 PHYHIP BNIP1 KITLG KLHL38 SGIP1 CDX4 WDR47 MIX23 GPR39 PRSS35 MYO1C DDX54 HSPBAP1 HTR3A SENP1 PPM1F DTL SLC27A4 OSR1 UTP25 PEX5 SERTM1 NR0B1 RTN4IP1 COL13A1 LIPC MYO3B ELOVL2 GRM4 POLR1E EN2 PRICKLE1 MMUT ATG5 TRUB1 LRRC4C SLC15A5 GHRHR SPRING1 HTR1F CLVS2 CAP2 OSCP1 GLI3 GINS3 MFAP5 IL22RA1 SLC38A9 SHQ1 SEC23IP SMOC1 METTL4 RAD9B EDNRB CCNA1 RFC4 GPR180 IGDCC4 SPPL3 MAEL ERCC6L ALDH1A3 NHLRC2 SLC1A7 HBEGF SPX SGCD CHST8 OPTC ITIH5 SRM OVOL2 METAP1D ARSI PARS2 ITGBL1 MID1 SMPX NME7 PTPRQ GPM6A GABPB2 NAPG CER1 SLC32A1 IBTK SCRT1 NRBF2 PTPRD DPF1 THNSL2 CXXC4 PTGFR SLC5A6 MEF2B ANKS4B CALR3 SMURF2 CA2 HEYL TTC13 TRPM3 GDF2 SLC25A33 BEST3 GPC5 DGKD C19orf44 GABRB2 ADAMTS18 TMEM168 DLX6 NRXN1 MBLAC2 PHF20L1 MSTN COMP KLHL26 KDM1A PCYOX1 CCDC148 EHMT1 XPNPEP3 DUSP6 FAM13C WFIKKN2 WWOX GP2 GALR1 AFG1L MED14 TDRD5 PDE10A NUDCD1 VPS53 SYT10 AR ERCC8 FSTL5 ATP10B EXTL3 SH2D5 PLPPR4 SLC35E1 ANKRD29 URB2 PIGV AMZ1 PSKH1 SDAD1 RFX3 FN1 FBXO47 KCNJ8 RAB40C IDH1 COQ7 ACP2 SEMA3E AARS1 PFKFB3 GAPVD1 LHX3 SLC2A10 DHX58 ZBTB24 CLDN14 SRRM3 SLC5A11 ADGRL2 ANTXR1 ACER3 PIPOX LRRC3B SYT16 HOXC11 UNC93B1 PLP1 ANXA10 MYOC WNT7B ERGIC2 RNPEP NOA1 CRTAM ADAMTS12 CHMP2B MTRR PTPRZ1 APBA3 DHDDS LPO DARS2 MBTPS1 IST1 SLC25A29 IDUA ARHGAP18 SH2D4B RD3L OPCML NALCN KCNQ2 IDE VSTM2A KREMEN1 MDFI KCTD16 ALX3 SMOX WIF1 SLC4A1 USH1G BLOC1S6 CCDC171 POP4
